Paper: PMC7118019
Gene lists read by software from the paper's tables and supplementary files (Rummagene). Names were converted to human gene symbols, whatever the organism studied; row order is not kept.

Column: 41436_2019_Article_722.nxml--Gene_name
Caption: A probable molecular diagnosis was identified in 1**2**  Genes found to be mutated in ≥1% of the cohortTYROCA2CNGB3CACNA1FCOL4A1CRYAACEP290LTBP2CYP1B1FOXE3NYXRDH12RS1CRYBA1
Genes (14): CACNA1F, CEP290, CNGB3, COL4A1, CRYAA, CRYBA1, CYP1B1, FOXE3, LTBP2, NYX, OCA2, RDH12, RS1, TYR
